Paper: PMC9760049
Source: Rummagene, which extracts columns of genes from supplementary tables. Genes are given as human symbols even where the study used another organism, and not in the table's order.

Column: main.pdf-1-Code; main.nxml--Code_used
Caption: class 1 through class 8 covering the age range from 6 to 13 years (**Table 1**)  Kenyan primary school science textbooks for classes 1–8 used for book reviewC1C2C3C4C5C6C7C8
Genes (6): C4A, C7, C3, C2, C6, C5
